Paper: PMC3893166
Source: Rummagene, which extracts columns of genes from supplementary tables. Genes are given as human symbols even where the study used another organism, and not in the table's order.

Column: pone.0084598.s022.xls-Sheet1-Unnamed_2
Caption: top genes with the most neutral mutations and most driver mutations are shown in **Table S3**  Top mutated proteins for neutral mutations and driver muations. (XLS)  Click here for additional data file
Genes (16): IDH1, HLA-DPB1, TCN2, CTNNB1, RB1, TP53, HLA-DRB5, MSH2, PIK3CA, PABPC1, EGFR, MET, CDKN2A, PTEN, C5, KIT

Column: pone.0084598.s024.xls-InCa-HGNC_symbol
Caption: and inspection. We found that 216/239 (90%) of proteins had functional associations with cancer (**Table S5**)  Cancer functions for proteins containing mutations that were predicted as drivers by InCa only. (XLS)  Click here for additional data file
Genes (238): TSHR, H4C1, PKM, ACTR8, PPP3CA, FABP1, KLK4, TF, TRIM33, GALE, SNRPA, SMG6, PPP5C, KIF3B, PPIA, ARG2, KEAP1, ANXA5, BARD1, RBP4, RXRA, CPB2, MAPK14, SERPINA10, HERC2, CRTAM, EED, ASPA, FGF2, ADAM17, ESRRG, TNK2, MARK3, FBL, KIR2DS4, ADAMTS5, IRS1, POLD2, MTERF3, WARS1, MGMT, B4GALT1, UPP2, GIMAP2, ETV6, RAVER1, CMA1, CD207, TPST2, HLA-A, CHD1, GZMB, SERPINC1, KLK3, GLYR1, FDPS, PDHA1, MMP13, LGALS8, RBP2, WDR5, DNMT1, HNRNPA1, SERPINE1, EIF5, PLEK, BMP7, LYPLAL1, PRNP, RAB1B, RNF128, VPS4B, HMGCL, F11, ECHDC3, PGAM5, DDR2, PRIM2, GIMAP1, GRB10, ACOT11, PKLR, PTPN11, SULT2A1, KIF1A, ANK1, DOT1L, GFUS, CPA2, ITGA1, F5, TERF1, PDE10A, RERG, KRIT1, PRL, NR3C2, F9, SERPINA1, PTPRN2, SIRPA, USP7, XDH, RNASEH1, SELE, GLIPR1, TBX3, CD38, AIP, NAGA, RBBP9, NPC1L1, U2AF2, ELAVL1, CA1, NCF2, TNKS, PDE4B, AKR1C2, F2, MAD2L1, CCNA2, DCPS, GBA3, LILRA2, NHEJ1, MTAP, CSF2RA, CDC42, AMY2A, RABGAP1L, CTLA4, SKP2, ALDH2, UPP1, PTCRA, CA2, TDG, AHCYL2, HSD11B1, OPRL1, BCAT1, CREBBP, KLRC1, ITPKA, DDX3X, PCNA, UFC1, MCPH1, PRDX5, MMP12, EIF4A3, RNGTT, MBNL1, AKR1B1, ITGB1, ANGPT2, AKR1B10, NCR1, FCN2, KDM4D, LDHB, GMDS, CTSL, REN, KLHL3, ARFGAP1, TP73, DLD, ITPA, GATM, CENPB, SULT1C3, UBE2D2, EGLN1, CDC25C, F3, SIRT6, CFHR2, CAT, AKR1C1, IL2, CRYGB, CHKA, PRPF31, HDAC4, SF1, DAO, NUMBL, ACSM2A, CP, GDA, SSB, IL23A, LILRB4, HDAC8, PPARG, BORCS8-MEF2B, DSP, HSPA6, ENO1, ATG4A, GAK, NLGN4X, WDR77, CSNK2A1, CTSZ, PROCR, TYMP, NAT2, STARD13, WWC1, GZMH, AK2, CRP, CYP11B2, MIOX, UCHL5, CHI3L2, PRLR, HPRT1, SERPING1, HUS1, IL10, TTR, ECI1, TNF, CSNK1G3, CD1B, PPARD, METAP1, HYAL1, COL3A1, CD300A, ADH5, GLUL, CDT1, AMY1A
